Source: Rummagene, which extracts columns of genes from supplementary tables. Genes are given as human symbols even where the study used another organism, and not in the table's order.

Genes (12): IGF1, ARNT, FST, SIAH1, COL1A1, SEMA6C, GHRHR, ACHE, CSF3R, FBXW7, SETD1A, ATG5
Column: 1757-2215-4-17.nxml--Gene_Name
Caption: signaling, and apoptosis are few other important pathways affected by these miRNAs (Additional file **1**)  Pathways affected by the putative targets of miR-625UBE2NL, UBE2N, FBXW7, SIAH1SIAH1, IGF1ATG5COL1A1, IGF1FBXW7SETD1AIGF1ACHEARNTCOL1A1CSF3RGHRHRFSTSEMA6CSIAH1

Paper: PMC3205057
